Paper: PMC4515145
Source: Rummagene, which extracts columns of genes from supplementary tables. Genes are given as human symbols even where the study used another organism, and not in the table's order.

Column: v1.xml-Table_II-Gene
Genes (7): RPL11, RPL5, RPS10, RPS19, RPS24, RPS26, RPS7
